Paper: PMC11358128 (part 1 of 3)
Gene lists read by software from the paper's tables and supplementary files (Rummagene). Names were converted to human gene symbols, whatever the organism studied; row order is not kept.

Column: fcimb-14-1425393.nxml-Table_2-Gene_name
Genes (17): BPI, ESPN, FGFBP2, GAPDH, HMGB3, IFI27, IFI44L, IRF7, ISG15, LCN2, LTF, MKKS, NDUFAF4, RPL9, RSAD2, SIGLEC1, SLC25A37

Column: DataSheet1.xlsx-All_DEG-Gene_id
Genes (229): ACY3, ADORA1, AGRN, ALS2CL, ANKDD1B, ANO2, APOE, ARHGAP23, ARPIN-AP3S2, ARVCF, ASCL2, ATP6V1C2, AVPR1A, BEST3, BFSP2, BPI, C1orf122, C4A, C4B, CABP5, CACNA1A, CALD1, CARM1, CBLN3, CCDC194, CCDC78, CCL8, CD163L1, CDHR3, CEACAM6, CEACAM8, CEBPD, CIMAP1B, CLIC2, CMPK2, CNN3, COL5A1, CRYBG2, CTH, CXCL5, DEFA3, DHX58, DISP2, DNAAF4, DNM3, DYRK3, EEF1A2, EPHB2, EPSTI1, ERFL, ESM1, ESPN, ETV7, FAM149A, FAM177B, FAM81B, FGF13, FGFBP2, FHDC1, FHIT, FIGN, FLT4, FOLR3, FSTL4, GALNT8, GCSAML, GLIPR1L2, GPRASP3, GSDMA, HACD1, HBG1, HBM, HBQ1, HEMGN, HEPACAM2, HERC5, HERC6, HOXA1, IFI27, IFI35, IFI44, IFI44L, IFI6, IFIT1, IFIT3, IFITM10, IFNG, IGSF9B, IL27, IRF2BPL, IRF7, ISG15, JAKMIP3, JAM3, JPH4, JUP, KHDRBS2, KIAA1549, KIF20A, KLF1, KLHDC7A, KLHDC7B, KRT18, KRT81, LAMB3, LAMP3, LCN2, LDLRAD2, LGALS3BP, LGALS9B, LGALSL, LTF, LYL1, MAFA, MCEMP1, MGP, MMP1, MOCS1, MPL, MPO, MTCL1, MUSTN1, MX1, MYBPC2, MYL11, MYO10, MYO1B, MYZAP, NCBP2AS2, NME9, NR4A3, NRXN2, OAS1, OAS2, OASL, OLFM4, OR10G2, OR2M3, OR2W3, OR5AS1, OTOF, P2RY6, PARP12, PCDHGB4, PCOLCE2, PDE7B, PDF, PGAM4, PHACTR3, PI3, PPP1R17, PRKG1, PROX2, PRR5, PRSS16, RAMP1, RAP1GAP, RBPMS2, RDH16, RETN, RFESD, RGMB, RIBC1, RNASE3, RNF175, RPL39L, RPL9, RSAD2, RSPH1, RTP4, RUNDC3A, S100A2, SAMD4A, SCGB3A2, SCN4A, SCO2, SCRT2, SERPING1, SFRP5, SIGLEC1, SIK1, SLC14A1, SLC25A37, SLC28A3, SLC6A9, SLFN14, SMIM1, SOCS1, SORBS1, SOX5, SOX8, SPATS2L, SPC25, SREK1IP1, STK32B, STK33, SULT1A2, TCAP, TDRP, TIMD4, TINCR, TM4SF19, TMA7B, TMCC2, TMEM236, TMEM255B, TNIP3, TPBG, TRAPPC5, TREX1, TRIM17, TTC21A, TTC39A, TTK, TTLL7, TUBB2A, TXNRD3, USP18, VMO1, WNT11, WNT5B, YPEL4, ZBED8, ZBTB16, ZHX1-C8orf76, ZNF165, ZNF579, ZNF665, ZNF667

Column: DataSheet1.xlsx-All_DEG-Gene_name
Genes (231): ACY3, ADORA1, AGRN, ALS2CL, ANKDD1B, ANO2, APOE, ARHGAP23, ARPIN-AP3S2, ARVCF, ASCL2, ATP6V1C2, AVPR1A, BEST3, BFSP2, BPI, C1orf122, C4A, C4B, CABP5, CACNA1A, CALD1, CARM1, CBLN3, CCDC194, CCDC78, CCL8, CD163L1, CDHR3, CEACAM6, CEACAM8, CEBPD, CIMAP1B, CLIC2, CMPK2, CNN3, COL5A1, CRYBG2, CTH, CXCL5, DEFA3, DHX58, DISP2, DNAAF4, DNM3, DYRK3, EEF1A2, EPHB2, EPSTI1, ERFL, ESM1, ESPN, ETV7, FAM149A, FAM177B, FAM81B, FGF13, FGFBP2, FHDC1, FHIT, FIGN, FLT4, FOLR3, FSTL4, GALNT8, GCSAML, GLIPR1L2, GPRASP3, GSDMA, HACD1, HBG1, HBM, HBQ1, HEMGN, HEPACAM2, HERC5, HERC6, HOXA1, IFI27, IFI35, IFI44, IFI44L, IFI6, IFIT1, IFIT3, IFITM10, IFNG, IGSF9B, IL27, IRF2BPL, IRF7, ISG15, JAKMIP3, JAM3, JPH4, JUP, KHDRBS2, KIAA1549, KIF20A, KLF1, KLHDC7A, KLHDC7B, KRT18, KRT81, LAMB3, LAMP3, LCN2, LDLRAD2, LGALS3BP, LGALS9B, LGALSL, LOC102724971, LTF, LYL1, MAFA, MCEMP1, MGP, MICOS10-NBL1, MMP1, MOCS1, MPL, MPO, MTCL1, MUSTN1, MX1, MYBPC2, MYL11, MYO10, MYO1B, MYZAP, NCBP2AS2, NME9, NR4A3, NRXN2, OAS1, OAS2, OASL, OLFM4, OR10G2, OR2M3, OR2W3, OR5AS1, OTOF, P2RY6, PARP12, PCDHGB4, PCOLCE2, PDE7B, PDF, PGAM4, PHACTR3, PI3, PPP1R17, PRKG1, PROX2, PRR5, PRSS16, RAMP1, RAP1GAP, RBPMS2, RDH16, RETN, RFESD, RGMB, RIBC1, RNASE3, RNF175, ROPN1L, RPL39L, RPL9, RSAD2, RSPH1, RTP4, RUNDC3A, S100A2, SAMD4A, SCGB3A2, SCN4A, SCO2, SCRT2, SERPING1, SFRP5, SIGLEC1, SIK1, SLC14A1, SLC25A37, SLC28A3, SLC6A9, SLFN14, SMIM1, SOCS1, SORBS1, SOX5, SOX8, SPATS2L, SPC25, SREK1IP1, STK32B, STK33, SULT1A2, TCAP, TDRP, TIMD4, TINCR, TM4SF19, TMCC2, TMEM236, TMEM255B, TNIP3, TPBG, TRAPPC5, TREX1, TRIM17, TTC21A, TTC39A, TTK, TTLL7, TUBB2A, TXNRD3, USP18, VMO1, WNT11, WNT5B, YPEL4, ZBED8, ZBTB16, ZHX1-C8orf76, ZNF165, ZNF579, ZNF665, ZNF667

Column: DataSheet1.xlsx-UP_DEG-Gene_id
Genes (135): ACY3, AGRN, ANKDD1B, APOE, ARHGAP23, ARVCF, ASCL2, BEST3, BFSP2, C1orf122, C4A, C4B, CACNA1A, CARM1, CCDC194, CCDC78, CCL8, CD163L1, CDHR3, CEBPD, CIMAP1B, CLIC2, CMPK2, CRYBG2, DHX58, DYRK3, EPHB2, EPSTI1, ESPN, ETV7, FAM149A, FAM177B, FAM81B, FGFBP2, FHDC1, FLT4, FOLR3, GLIPR1L2, GSDMA, HACD1, HBG1, HBM, HBQ1, HEMGN, HEPACAM2, HERC5, HERC6, HOXA1, IFI27, IFI35, IFI44, IFI44L, IFI6, IFIT1, IFIT3, IFNG, IL27, IRF2BPL, IRF7, ISG15, JPH4, JUP, KHDRBS2, KLF1, KLHDC7B, LAMP3, LGALS3BP, LGALS9B, LYL1, MAFA, MGP, MUSTN1, MX1, MYBPC2, MYL11, MYO1B, NCBP2AS2, NRXN2, OAS1, OAS2, OASL, OR10G2, OR2W3, OR5AS1, OTOF, P2RY6, PARP12, PCDHGB4, PDE7B, PDF, PGAM4, PRR5, RAMP1, RAP1GAP, RDH16, RFESD, RPL39L, RPL9, RSAD2, RTP4, RUNDC3A, S100A2, SAMD4A, SCO2, SERPING1, SIGLEC1, SIK1, SLC14A1, SLC25A37, SLC6A9, SLFN14, SMIM1, SOCS1, SORBS1, SPATS2L, SREK1IP1, STK32B, TINCR, TM4SF19, TMCC2, TMEM236, TNIP3, TRAPPC5, TREX1, TTC21A, TTC39A, TUBB2A, USP18, VMO1, WNT11, YPEL4, ZBED8, ZBTB16, ZNF165, ZNF579

Column: DataSheet1.xlsx-UP_DEG-Gene_name
Genes (136): ACY3, AGRN, ANKDD1B, APOE, ARHGAP23, ARVCF, ASCL2, BEST3, BFSP2, C1orf122, C4A, C4B, CACNA1A, CARM1, CCDC194, CCDC78, CCL8, CD163L1, CDHR3, CEBPD, CIMAP1B, CLIC2, CMPK2, CRYBG2, DHX58, DYRK3, EPHB2, EPSTI1, ESPN, ETV7, FAM149A, FAM177B, FAM81B, FGFBP2, FHDC1, FLT4, FOLR3, GLIPR1L2, GSDMA, HACD1, HBG1, HBM, HBQ1, HEMGN, HEPACAM2, HERC5, HERC6, HOXA1, IFI27, IFI35, IFI44, IFI44L, IFI6, IFIT1, IFIT3, IFNG, IL27, IRF2BPL, IRF7, ISG15, JPH4, JUP, KHDRBS2, KLF1, KLHDC7B, LAMP3, LGALS3BP, LGALS9B, LYL1, MAFA, MGP, MICOS10-NBL1, MUSTN1, MX1, MYBPC2, MYL11, MYO1B, NCBP2AS2, NRXN2, OAS1, OAS2, OASL, OR10G2, OR2W3, OR5AS1, OTOF, P2RY6, PARP12, PCDHGB4, PDE7B, PDF, PGAM4, PRR5, RAMP1, RAP1GAP, RDH16, RFESD, RPL39L, RPL9, RSAD2, RTP4, RUNDC3A, S100A2, SAMD4A, SCO2, SERPING1, SIGLEC1, SIK1, SLC14A1, SLC25A37, SLC6A9, SLFN14, SMIM1, SOCS1, SORBS1, SPATS2L, SREK1IP1, STK32B, TINCR, TM4SF19, TMCC2, TMEM236, TNIP3, TRAPPC5, TREX1, TTC21A, TTC39A, TUBB2A, USP18, VMO1, WNT11, YPEL4, ZBED8, ZBTB16, ZNF165, ZNF579

Column: DataSheet1.xlsx-UP_DEG-KO_name
Genes (49): ACY3, AGRN, APOE, BFSP2, C4A, CCDC78, CCL8, CD163, CEBPD, CIMAP1A, CLIC2, CMPK2, ESPN, FGFBP1, FOLR1, GLIPR1, GSDMA, HBM, HBQ1, IFIT1, IFNG, IRF7, ISG15, JUP, KLF1, LGALS3BP, LGALS9, LYL1, MAFA, MGP, MYBPC2, MYL11, NDST2, OASL, OTOF, PDE7A, RAMP1, RDH16, RSAD2, S100A2, SCO2, SIK1, SLFN14, SMOC1, TM4SF19, TREX1, TUBB, VMO1, WNT11

Column: DataSheet1.xlsx-UP_DEG-Reactome_name
Genes (49): ACY3, ARHGAP23, BEST3, CACNA1A, CARM1, CEBPD, CLIC2, DHX58, EPSTI1, ESPN, FGFBP2, FLT4, HACD1, HBG1, HERC5, HERC6, IFI27, IFI35, IFI6, IFIT1, IFNG, LYL1, MAFA, MYBPC2, OAS1, OAS2, OASL, OR10G2, OR5AS1, PDE7B, PRR5, RAMP1, RAP1GAP, RDH16, RPL39L, RPL9, RSAD2, SCO2, SIGLEC1, SIK1, SLC14A1, SLC25A37, SLC6A9, SOCS1, SORBS1, TNIP3, TRAPPC5, TREX1, USP18

Column: DataSheet1.xlsx-UP_DEG-DisGeNET_name
Genes (117): ACY3, AGRN, ANKDD1B, APOE, ARHGAP23, ARVCF, ASCL2, BEST3, BFSP2, C4A, C4B, CACNA1A, CARM1, CCDC78, CCL8, CD163L1, CDHR3, CEBPD, CIMAP1B, CLIC2, CMPK2, CRYBG2, DHX58, DYRK3, EPHB2, EPSTI1, ESPN, ETV7, FAM149A, FGFBP2, FHDC1, FLT4, FOLR3, GSDMA, HACD1, HBG1, HBM, HBQ1, HEMGN, HEPACAM2, HERC5, HERC6, HOXA1, IFI27, IFI35, IFI44, IFI44L, IFI6, IFIT1, IFNG, IL27, IRF2BPL, IRF7, ISG15, JPH4, JUP, KHDRBS2, KLF1, KLHDC7B, LAMP3, LGALS3BP, LYL1, MAFA, MGP, MUSTN1, MYBPC2, MYL11, MYO1B, NCBP2AS2, NDST2, OAS1, OAS2, OASL, OTOF, PARP12, PDE7B, PDF, PGAM4, PRR5, RAMP1, RAP1GAP, RDH16, RFESD, RPL39L, RPL9, RSAD2, RTP4, RUNDC3A, S100A2, SAMD4A, SCO2, SERPING1, SIGLEC1, SIK1, SLC14A1, SLC25A37, SLC6A9, SLFN14, SMIM1, SOCS1, SORBS1, SPATS2L, SREK1IP1, STK32B, TM4SF19, TMCC2, TNIP3, TREX1, TTC21A, TTC39A, TUBB2A, USP18, VMO1, WNT11, YPEL4, ZFP41, ZNF165

Column: DataSheet1.xlsx-DOWN_DEG-Gene_name
Genes (95): ADORA1, ALS2CL, ANO2, ARPIN-AP3S2, ATP6V1C2, AVPR1A, BPI, CABP5, CALD1, CBLN3, CEACAM6, CEACAM8, CNN3, COL5A1, CTH, CXCL5, DEFA3, DISP2, DNAAF4, DNM3, EEF1A2, ERFL, ESM1, FGF13, FHIT, FIGN, FSTL4, GALNT8, GCSAML, GPRASP3, IFITM10, IGSF9B, JAKMIP3, JAM3, KIAA1549, KIF20A, KLHDC7A, KRT18, KRT81, LAMB3, LCN2, LDLRAD2, LGALSL, LOC102724971, LTF, MCEMP1, MMP1, MOCS1, MPL, MPO, MTCL1, MYO10, MYZAP, NME9, NR4A3, OLFM4, OR2M3, PCOLCE2, PHACTR3, PI3, PPP1R17, PRKG1, PROX2, PRSS16, RBPMS2, RETN, RGMB, RIBC1, RNASE3, RNF175, ROPN1L, RSPH1, SCGB3A2, SCN4A, SCRT2, SFRP5, SLC28A3, SOX5, SOX8, SPC25, STK33, SULT1A2, TCAP, TDRP, TIMD4, TMEM255B, TPBG, TRIM17, TTK, TTLL7, TXNRD3, WNT5B, ZHX1-C8orf76, ZNF665, ZNF667

Column: DataSheet1.xlsx-DOWN_DEG-KO_name
Genes (38): ADORA1, AVPR1A, BPI, CALD1, CTH, DISP2, EEF1A1, ESM1, FHIT, FSTL4, IGSF9B, JAKMIP3, JAM3, KRIT1, KRT1, KRT2, LAMB3, LCN2, LTF, MMP1, MOCS1, MPO, MYO10, MYZAP, OLFM4, PCOLCE, PRKG1, PROX2, PRSS16, RBPMS, RETN, RGMB, RSPH1, SCRT1, SFRP5, TCAP, TRIM17, TTLL7

Column: DataSheet1.xlsx-DOWN_DEG-DisGeNET_name
Genes (84): ADORA1, ALS2CL, ANO2, ARPIN-AP3S2, ATP6V1C2, AVPR1A, BPI, CALD1, CEACAM6, CEACAM8, CNN3, COL5A1, CTH, CXCL5, DEFA3, DISP2, DNAAF4, DNM3, EEF1A2, ESM1, FGF13, FHIT, FIGN, FSTL4, GCSAML, GPRASP3, IFITM10, IGSF9B, JAKMIP3, JAM3, KCNA6, KIAA1549, KIF20A, KLHDC7A, KRIT1, KRT18, KRT81, LAMB3, LCN2, LDLRAD2, LGALSL, LTF, MCEMP1, MMP1, MOCS1, MPL, MPO, MYO10, MYZAP, NME9, NR4A3, OLFM4, PCOLCE2, PHACTR3, PI3, PPP1R17, PRKG1, PROX2, PRSS16, RBPMS2, RETN, RGMB, RNASE3, RNF175, RSPH1, SCGB3A2, SCN4A, SFRP5, SLC28A3, SOX5, SOX8, SPC25, SULT1A2, TCAP, TDRP, TIMD4, TMEM255B, TPBG, TRIM17, TTK, TTLL7, TXNRD3, WNT5B, ZNF667

Column: DataSheet1.xlsx-PHN_specific-Gene_name
Genes (38): ALG9, C1orf216, CBX5, CCDC34, CMKLR1, DDX3Y, DYNLT2B, ELOVL6, EVA1C, FAM161B, FANCG, FANCI, GEMIN6, GLRX2, HERC6, HMGB3, HPGD, ITPKC, MMAB, MNAT1, MRPS17, NDUFAF4, NTAQ1, PPP2R2B, PRIMPOL, S100B, SIGLEC1, SPTB, SRD5A3, TMA16, TMIGD3, TYW3, UQCC5, USP18, YPEL4, ZBTB43, ZNF480, ZNF749

Column: DataSheet1.xlsx-PHN_specific-KO_name
Genes (19): ALG9, CCDC34, CMKLR1, DDX3Y, DYNLT2B, ELOVL6, FANCG, HMGB3, HPGD, MNAT1, NDUFAF4, NTAQ1, PRIMPOL, S100B, SPTB, SRD5A3, TMA16, TYW3, ZBTB43

Column: DataSheet1.xlsx-PHN_specific-Reactome_name
Genes (16): CMKLR1, ELOVL6, FANCG, HERC6, HPGD, ITPKC, MNAT1, MRPS17, NDUFAF4, S100B, SIGLEC1, SPTB, TYW3, USP18, ZNF480, ZNF749

Column: DataSheet1.xlsx-PHN_specific-DisGeNET_name
Genes (31): ALG9, CBX5, CCDC34, CMKLR1, DDX3Y, DYNLT2B, ELOVL6, EVA1C, FANCG, GEMIN6, GLRX2, HERC6, HMGB3, HPGD, ITPKC, MMAB, MNAT1, MRPS17, NDUFAF4, PPP2R2B, PRIMPOL, S100B, SIGLEC1, SPTB, SRD5A3, TMA16, TMIGD3, UQCC5, USP18, YPEL4, ZNF480

Column: DataSheet1.xlsx-HZ_specific-Gene_id
Genes (1519): A1BG, AAK1, AASDHPPT, ABAT, ABCB7, ABCC3, ABCC5, ABCD1, ABCD4, ABCE1, ABCF2, ABHD13, ABHD17B, ABITRAM, ABLIM3, ABO, ABRAXAS2, ACAD10, ACAD8, ACAD9, ACBD5, ACCS, ACOT7, ACP3, ACSL3, ACVR1, ACVR1B, ADAMTSL4, ADAP2, ADGRG5, AEBP2, AEN, AFF3, AFF4, AFG2B, AGAP3, AGFG2, AGGF1, AGK, AGO1, AGPS, AHR, AIG1, AKAP9, AKIP1, AKR1C3, ALCAM, ALDH18A1, ALDH3A2, ALG2, ALG6, ALKBH6, ALOX12, AMBRA1, AMDHD2, AMPD3, ANAPC1, ANAPC4, ANGEL2, ANKFY1, ANKRA2, ANKRD27, ANKRD28, ANO10, ANO6, ANTKMT, AP3M1, AP5M1, APBA2, APC, APEX2, APOBEC3F, APPL1, AQR, ARAP2, ARB2A, ARHGAP18, ARHGAP19, ARHGAP21, ARHGEF12, ARHGEF7, ARID2, ARIH1, ARK2N, ARL1, ARMC6, ARMCX3, ARPC4-TTLL3, ARRDC4, ARSD, ARSG, ASB6, ASB7, ASCC3, ASF1A, ASNS, ASTE1, ASXL2, ATAD1, ATF5, ATF7, ATF7IP2, ATG16L1, ATG5, ATL2, ATP13A3, ATP2A2, ATP7A, ATP8A1, ATXN1L, ATXN3, ATXN7L3B, AZU1, B3GNT5, BAHD1, BANK1, BATF2, BBS2, BBX, BCAS3, BCAT2, BCL11B, BCL2, BCL9L, BCOR, BCS1L, BEX2, BICRAL, BKGD, BLOC1S4, BLOC1S5, BLZF1, BMF, BMI1, BMX, BNIP1, BNIP3, BOD1, BOLA1, BOP1, BORCS5, BORCS7, BPI, BPNT1, BRAF, BRAT1, BRCC3, BRD10, BRD3, BRD9, BRF1, BRPF1, BRPF3, BRWD1, BRWD3, BTN2A2, C14orf93, C15orf40, C18orf32, C19orf12, C1QA, C1orf35, C21orf91, C2CD2L, C2orf42, C4BPA, C5orf22, C6orf120, C8orf33, CA5B, CABP5, CACNA2D4, CACTIN, CACUL1, CAD, CALU, CAPN15, CAPN7, CARD6, CARD9, CARMIL2, CASP10, CASP6, CASP7, CASP9, CBX6, CC2D1B, CCDC117, CCDC125, CCDC126, CCDC137, CCDC186, CCDC25, CCDC50, CCDC61, CCDC71, CCDC88A, CCDC91, CCDC93, CCN3, CCND2, CCNT1, CCNT2, CCSAP, CCSER2, CD180, CD19, CD1C, CD226, CD274, CD28, CD300H, CD40, CD40LG, CD84, CD99L2, CDC14A, CDC23, CDC5L, CDC73, CDK5, CDKL1, CDKN2AIP, CDR2, CDYL, CEACAM1, CEACAM8, CEBPE, CENATAC, CEP120, CEP164, CEP170, CEP192, CES2, CFAP298, CFAP45, CGAS, CHCHD4, CHD1L, CHORDC1, CHST2, CIAO3, CIITA, CKAP5, CKLF-CMTM1, CLASP1, CLCN3, CLCN7, CLDN5, CLEC10A, CLIC4, CLIP4, CLN5, CLN6, CLSTN3, CLUH, CMTR2, CNNM3, CNOT4, CNOT6, CNOT9, CNST, CNTNAP3, CNTROB, COG2, COG3, COG5, COG8, COL18A1, COL9A2, COMMD10, COMMD2, COPRS, COPS7B, COQ2, COX11, COX15, CPEB2, CPNE5, CPSF2, CPT2, CRACR2A, CREBZF, CRIP2, CRISP3, CRTAM, CRTC3, CRY2, CSAD, CSNK1E, CSNK1G3, CSTF2T, CSTF3, CTC1, CTDSPL, CTDSPL2, CTNNBIP1, CTNS, CTSG, CTSO, CTTN, CUEDC1, CUL2, CWF19L1, CXCL5, CXCL8, CXCR5, CXCR6, CXXC5, CYB561, CYB561D1, CYFIP1, CYP2R1, DAGLB, DAPK1, DARS1, DBR1, DCAF1, DCP1A, DDHD2, DDX19A, DDX28, DDX60, DEAF1, DEMA1, DENND4C, DENND6A, DEPDC5, DESI1, DHDDS, DHFR, DHRS3, DHRSX, DHTKD1, DHX57, DIMT1, DIPK2A, DLG1, DNAJA3, DNAJB9, DNAJC11, DNAJC13, DNAJC14, DNAJC2, DNAL4, DNM1L, DNMT3A, DOCK9, DPH2, DPH7, DPP4, DPP8, DSC2, DSE, DTYMK, DUSP16, DUSP18, DUSP7, DVL2, DVL3, DYNC1LI2, DYNC2I1, DYRK2, E4F1, EAF1, ECD, ECI1, EDC3, EDRF1, EEFSEC, EFL1, EID2, EIF2AK3, EIF4ENIF1, EIPR1, ELANE, ELAPOR1, ELAVL1, ELK1, ELK3, ELK4, ELMOD2, ELMOD3, ELOA, ELP1, EMSY, ENDOD1, ENG, ENKUR, ENO2, ENTR1, EP400, EPB41L3, EPG5, EPHB6, ERG28, ERI1, ERLIN2, ERMAP, ESAM, ESCO1, ESS2, ETFDH, ETNK1, ETV3, EXOC2, EXOC8, EXOSC2, EXT1, EXT2, F2R, FAF1, FAM114A2, FAM120B, FAM13B, FAM168A, FAM193A, FAM199X, FAM217B, FAM219B, FAM228B, FAM234A, FAM3C, FAM76B, FANCL, FASN, FASTKD3, FASTKD5, FBRSL1, FBXL12, FBXL15, FBXL20, FBXO28, FBXO34, FBXO46, FBXO8, FBXW11, FCHO2, FEM1B, FEM1C, FGD4, FHIP2B, FHL1, FIG4, FKBPL, FLCN, FLNB, FLYWCH2, FN3KRP, FNDC3A, FNTB, FOXJ2, FOXJ3, FOXK2, FOXO1, FRMD3, FSAF1, FTO, FUZ, FXYD6, FYCO1, FYTTD1, FZR1, G0S2, GAB3, GABPA, GABPB1, GALC, GALK2, GALNT11, GALNT6, GALNT7, GANC, GAPVD1, GASK1B, GATA2, GATAD2B, GATB, GATD1, GBE1, GFM2, GGT1, GHRL, GIGYF1, GLCCI1, GMEB2, GMFB, GNA15, GNAZ, GNB4, GNB5, GNG8, GNL3L, GNPDA1, GOLM1, GORASP1, GOSR1, GPATCH8, GPD2, GPR107, GPR137B, GPR155, GPR174, GPR68, GPX7, GRK5, GSAP, GSE1, GSTM2, GSTM4, GSTZ1, GTF2A1, GTF2E1, GTF2F2, GTF2H1, GTF2H2C, GTPBP4, H2AX, H2BC17, H2BC18, H2BC8, H4C14, H6PD, HACD2, HACL2, HAUS8, HBS1L, HDAC6, HDAC9, HEATR5A, HEATR5B, HELZ, HERC2, HGD, HGSNAT, HIBADH, HIF1AN, HINT3, HIP1R, HIVEP1, HLA-DQB2, HMBOX1, HMG20A, HMGCS1, HPS6, HSD17B7, HSDL1, HSPA14, HTT, HUS1, IARS1, IBTK, ICE2, ICMT, IDH3A, IER5, IFFO1, IFFO2, IFNAR2-IL10RB, IFT57, IGF1R, IGSF8, IKZF5, IL15RA, IL18BP, IL21R, IL6ST, IMPA1, ING3, ING5, INIP, INO80, INPP4A, INPP5B, INSIG2, INTS12, INTS14, INTS4, INTS5, INTS9, IPO11, IPO7, IREB2, ISOC1, ISY1-RAB43, ITGA6, ITGB5, ITLN1, ITPR2, IVD, JPT2, KAT7, KATNIP, KBTBD4, KBTBD7, KCNA3, KCNK6, KCNN4, KCTD10, KCTD13, KCTD17, KCTD18, KCTD21, KCTD7, KCTD9, KDM4A, KDM4C, KDM5B, KIAA0586, KIAA1143, KIF1B, KIF1C, KIF3B, KIFAP3, KLC4, KLF4, KLHL20, KLHL22, KLHL24, KLHL36, KLHL5, KLHL6, KLHL7, KLHL8, KLHL9, KLRC2, KMT5A, KPNA3, KPNA6, KREMEN1, KRR1, KSR1, KYNU, L3MBTL2, LDAF1, LDLRAD4, LEMD3, LEO1, LETM2, LGALS12, LGALSL, LIG1, LIG3, LINS1, LLGL2, LMAN1, LMBR1, LMNB2, LMTK1, LMTK2, LOC112694756, LOC128031837, LOC128706665, LOC400499, LONP2, LONRF1, LPAR5, LPIN1, LRFN1, LRRC28, LRRC41, LRRC42, LRRC47, LRRC8A, LRRC8C, LRRC8D, LRSAM1, LSG1, LTBP3, LTO1, LXN, LY75, LYRM2, LYSMD3, LZTR1, MAFK, MAGED1, MAGEH1, MAIP1, MALT1, MAML2, MAN2A1, MAP2K5, MAP3K13, MAP3K14, MAP3K4, MAPK13, MAPK7, MAPK8, MAPK9, MAPKAPK5, MARCHF5, MARCHF9, MARK4, MAVS, MBD3, MBD5, MBIP, MBOAT1, MBTD1, MCCC2, MCM4, MCM6, MCRIP2, MCTP1, MCU, MCUR1, MDC1, MDM4, MED1, MED14, MED17, MED21, MED22, MED23, MED7, MEF2C, MESD, METAP1, METTL14, METTL16, METTL21A, MEX3C, MFAP3, MFAP3L, MFN1, MFSD11, MGAT2, MGAT5, MGLL, MICA, MIDEAS, MIEF1, MIGA2, MIS12, MKKS, MKRN2, MMP8, MNT, MOCS2, MON2, MPO, MPP7, MRM3, MRPL57, MRTO4, MS4A3, MSANTD3, MSTO1, MT1E, MTA1, MTF1, MTF2, MTFMT, MTG1, MTHFR, MTM1, MTMR1, MTMR11, MTMR12, MTMR4, MTO1, MTOR, MTRF1L, MTRR, MUTYH, MYBBP1A, MYCL, MYL5, MYLK, MYO15B, N4BP2L1, NAALADL1, NAB1, NACC1, NACC2, NAGPA, NAIF1, NAPG, NAT10, NAT9, NAXD, NBPF10, NBPF9, NCAPH2, NCBP1, NCOA7, NDRG2, NDST1, NDUFC2-KCTD14, NDUFS1, NDUFV3, NEDD4, NELFA, NELL2, NF1, NFATC2IP, NFIC, NFS1, NFX1, NFYA, NFYB, NHEJ1, NIBAN2, NIBAN3, NIF3L1, NIPAL3, NIPSNAP3A, NKAP, NKAPD1, NKTR, NLRC3, NLRX1, NMD3, NOC4L, NOL4L, NOL6, NOP9, NPAT, NPIPB13, NPIPB4, NR2C2, NR2C2AP, NRF1, NRG1, NSDHL, NSG1, NSMF, NSRP1, NSUN3, NT5C3B, NTHL1, NUP107, NUP160, NUP188, NUS1, NXPE3, NXT2, ODF2, ODF2L, OGFOD1, OGFOD2, OGG1, OLFM4, OLIG1, OPA1, OPN3, ORC3, ORC4, ORC6, OSBP, OSM, OTUD1, OTULINL, OXCT1, OXER1, OXR1, P2RY14, P3H1, P4HA1, PABIR2, PABIR3, PACS2, PAFAH2, PAGR1, PALM2AKAP2, PAN2, PAPOLG, PAQR8, PARP16, PASK, PATZ1, PBRM1, PBX1, PCED1A, PCNX3, PCNX4, PCSK6, PCYT2, PDCD11, PDCD7, PDE3B, PDE4DIP, PDK2, PDK3, PDLIM5, PDP1, PDPR, PDRG1, PDXDC1, PDZD4, PDZD8, PECR, PEDS1, PELO, PEX5, PGAP3, PGPEP1, PHACTR4, PHAF1, PHC3, PHF3, PHF8, PHIP, PHRF1, PHTF2, PIAS4, PICK1, PIGK, PIGL, PIGU, PIGV, PIK3CA, PIK3CB, PIKFYVE, PINX1, PIP5K1C, PKD1, PKNOX1, PKP4, PLA2G12A, PLA2G6, PLAA, PLAGL1, PLAGL2, PLBD2, PLEKHA1, PLEKHB1, PLPP5, PMAIP1, PMPCA, PNMA1, PNPLA8, POC5, POGK, POGZ, POLA2, POLD1, POLD3, POLE, POLM, POLR2D, POLR3E, POM121, POMGNT1, POU2AF1, PPFIBP2, PPIL4, PPIP5K2, PPM1D, PPM1K, PPME1, PPP1R12B, PPP1R16B, PPP2R2D, PPP2R5E, PPRC1, PRDM4, PREP, PRKAR1B, PRKAR2A, PRKD3, PRKX, PRMT7, PRP4K, PRPF4, PRR33, PRRC1, PRRG4, PRTN3, PRXL2B, PSKH1, PSMD5, PSMG4, PTAR1, PTCD3, PTGS2, PTPN23, PUDP, PURB, PUS3, PWWP2A, PYROXD1, QTGAL, QTRT1, QTRT2, R3HDM1, RAB12, RAB21, RAB22A, RAB2B, RAB3GAP1, RAB3GAP2, RAB3IP, RAB40C, RABEP1, RABGAP1, RABIF, RABL2B, RABL3, RAD17, RAD9A, RALGAPB, RALGPS2, RAPGEF6, RASA1, RASSF4, RASSF7, RAVER1, RB1, RBBP5, RBM12, RBM15B, RBM18, RBM19, RBM27, RBM28, RBM4B, RBMXL1, RC3H1, RCAN1, RCAN3, RCC1, RCC1L, RCE1, RCHY1, RCN1, RDH14, REC8, RECQL5, RELCH, REM2, REST, RETSAT, REV1, REV3L, RFK, RFT1, RFX1, RHNO1, RHOU, RIC1, RIOK1, RIOX2, RIPK2, RITA1, RLF, RLIM, RMDN3, RMND1, RMND5B, RNASE3, RNF103, RNF121, RNF125, RNF168, RNF169, RNF175, RNF2, RNF214, RNF216, RNFT1, RNMT, RNPC3, RORA, RPGR, RPH3A, RPRD1A, RPRD1B, RPRD2, RPS10-NUDT3, RPS6KA5, RPS6KB1, RPUSD1, RPUSD4, RRAGB, RRAGD, RRM2, RRN3, RRP1, RRP1B, RRP9, RSBN1, RSPRY1, RSRC1, RTN1, RUBCN, RUNX2, RUSF1, RYK, S100PBP, SAMD1, SAMD8, SAMTOR, SAP130, SAP25, SAR1B, SAXO6, SBNO1, SCAF4, SCAMP1, SCARF1, SCCPDH, SCOC, SCRIB, SCRN2, SCYL2, SDCCAG8, SDE2, SEC23A, SEC23IP, SEC24B, SEC24D, SECISBP2L, SELENON, SELP, SENP2, SENP7, SEPHS1, SEPTIN11, SEPTIN5, SERTAD1, SESN2, SETD1B, SFI1, SFT2D2, SFXN1, SFXN5, SGMS1, SGPL1, SGPP1, SGSM2, SGTB, SH2B1, SH2D1B, SH3BGRL2, SH3YL1, SHISAL2A, SHLD2, SIDT1, SIKE1, SIN3B, SIPA1L2, SIRAL1, SIRAL2, SIRT1, SLC12A7, SLC16A5, SLC16A6, SLC25A24, SLC25A40, SLC25A46, SLC25A53, SLC2A6, SLC30A9, SLC31A1, SLC35A1, SLC35A5, SLC35B2, SLC35B3, SLC35C1, SLC35F5, SLC35F6, SLC37A1, SLC37A2, SLC39A11, SLC39A13, SLC41A3, SLC48A1, SLC49A4, SLC52A2, SLC67A2, SLC7A6, SLC7A6OS, SLC8A1, SLC9A6, SLC9A8, SLCO4C1, SLFN11, SMAD3, SMAD4, SMAD7, SMC5, SMCR8, SMG6, SMG9, SMIM15, SMPD2, SMU1, SMYD3, SNAI3, SNAPC2, SNAPC3, SNIP1, SNTB1, SNX13, SNX19, SNX4, SORBS3, SORD, SOS1, SOWAHD, SP140L, SP4, SPART, SPATA2L, SPINT1, SPOUT1, SPPL2B, SPSB2, SPTY2D1, SRBD1, SREK1, SSH1, SSH3, ST3GAL3, ST3GAL5, STAG1, STAM2, STAU2, STEEP1, STIM2, STIMATE, STK11IP, STK32C, STRIP1, STX18, STX7, STYX, SUCLA2, SUDS3, SUN1, SUPT7L, SUZ12, SVIP, SWAP70, SYAP1, SYNGR1, SYNJ1, SYTL2, SZT2, TAB1, TAB3, TAF4, TAOK1, TAPT1, TARBP1, TARBP2, TARS2, TASOR2, TBC1D13, TBC1D3L, TBC1D8, TBL2, TBP, TCAIM, TCEAL4, TCERG1, TCF12, TCF7L2, TDG, TDP1, TENT5A, TEPSIN, TERF1, TESK1, TET3, TFAM, TGFBR3, TGIF2, THAP1, THBS1, THOP1, THRA, THTPA, TIAM1, TIFA, TIGD3, TIMM10B, TIMM29, TIMM44, TIRAP, TJAP1, TK2, TKFC, TLK1, TMCO6, TMED8, TMEM102, TMEM107, TMEM121B, TMEM129, TMEM170A, TMEM170B, TMEM184C, TMEM185A, TMEM185B, TMEM186, TMEM187, TMEM204, TMEM229B, TMEM254, TMEM260, TMEM39B, TMEM41B, TMEM42, TMEM87B, TMF1, TMLHE, TMX3, TNF, TNFRSF10B, TNFRSF25, TNFRSF8, TNIK, TNPO2, TNRC6A, TNRC6B, TOMM34, TOP1MT, TOP3A, TOPBP1, TOR1AIP2, TOR4A, TP53BP2, TP53I13, TP53I3, TP53INP2, TPD52, TPMT, TPRA1, TRABD2A, TRAF1, TRAF2, TRAF3, TRAF3IP2, TRAF5, TRAK1, TRAPPC11, TRAPPC2, TRAPPC9, TRERF1, TRIM34, TRIM35, TRIM39, TRIM41, TRIM44, TRIM52, TRIQK, TRMT1, TRMT10C, TRMT1L, TRMU, TRPM7, TRRAP, TSLIG2, TSLIG3A, TSLIG3B, TSPAN31, TSPAN4, TSPYL2, TTC14, TTC31, TTC32, TTC4, TTI2, TTLL12, TTLL3, TTYH3, TUBB6, TUBGCP6, TXK, TXLNA, TYMS, UBA6, UBASH3A, UBASH3B, UBE2E2, UBE3B, UBE3C, UBE4A, UBR3, UBXN7, UCHL5, UCKL1, UFL1, UGCG, UHRF2, ULK3, UNC119B, UNG, UNK, UNKL, UQCC1, USF3, USP14, USP24, USP36, USP38, USPL1, UTP14A, UTP23, UTP4, UVRAG, VAMP1, VAPB, VAV3, VCPKMT, VDR, VEZT, VGLL4, VILL, VIPAS39, VIPR1, VMA21, VNN1, VPS13B, VPS36, VPS37A, VPS37C, VPS45, VPS53, VPS54, VPS9D1, VRK2, VTI1A, WBP4, WDR11, WDR33, WDR37, WDR43, WDR44, WDR5, WDR55, WDR59, WDR75, WDR83, WDR91, WRAP53, WWP1, XIAP, XPO5, XPOT, XRRA1, YAF2, YEATS2, YEATS4, YIPF5, YOD1, YPEL2, ZACN, ZBTB11, ZBTB14, ZBTB2, ZBTB22, ZBTB33, ZBTB38, ZC3H12A, ZC3H3, ZC3H7B, ZCCHC8, ZDHHC17, ZDHHC2, ZEB1, ZFC3H1, ZFP62, ZFP90, ZFX, ZFYVE26, ZHX2, ZKSCAN1, ZMIZ2, ZMYND11, ZNF12, ZNF140, ZNF148, ZNF160, ZNF200, ZNF211, ZNF281, ZNF292, ZNF319, ZNF333, ZNF335, ZNF33B, ZNF354A, ZNF362, ZNF395, ZNF408, ZNF429, ZNF451, ZNF506, ZNF544, ZNF552, ZNF561, ZNF564, ZNF639, ZNF646, ZNF671, ZNF692, ZNF7, ZNF700, ZNF707, ZNF740, ZNF75A, ZNF76, ZNF770, ZNF776, ZNF780A, ZNF800, ZNF875, ZNG1C, ZNG1F, ZNRF2, ZRANB1, ZSCAN16, ZSCAN32, ZSWIM6, ZXDC
